Paper: PMC6284239
Gene lists read by software from the paper's tables and supplementary files (Rummagene). Names were converted to human gene symbols, whatever the organism studied; row order is not kept.

Column: v1.xml-Table_9-Nucleotide; v1.xml-Table_10-Nucleotide; v1.xml-Table_11-Nucleotide; v1.xml-Table_12-Nucleotide
Genes (5): PRB3, C6orf47, C7, C3, CLIC1
